Paper: PMC5626816
Source: Rummagene, which extracts columns of genes from supplementary tables. Genes are given as human symbols even where the study used another organism, and not in the table's order.

Column: fendo-08-00255.nxml--Gene
Caption: cold affected the expression of these by real-time RT-PCR (primer sequences are in Table **4**)  Real-time reverse transcriptase polymerase chain reaction primersACTBPP1APP1BTBPTUBBUBC 9ERp44ERO1LDsbA-L
Genes (6): ACTB ERO1A PPP1CA PPP1CB TBP TUBB

Column: supplementary_tables.xlsx-Table_S2-Table_S2_Effect_of_KDT501_on_gene_expression; supplementary_tables.xlsx-Table_S3-Table_S3; supplementary_tables.xlsx-Table_S4-Table_S4; supplementary_tables.xlsx-Table_S5-Unnamed_0
Caption: Click here for additional data file
Genes (127): ABHD5 ACACA ACLY ADIPOQ ADIPOR1 ADIPOR2 ADRB1 ADRB2 ADRB3 AGTR2 ANGPT1 ANGPT2 ANGPT4 ANGPTL1 ANGPTL4 BAX BCL2 CCL1 CCL11 CCL18 CCL2 CCL24 CCL26 CCL5 CCL8 CCN2 CD163 CD36 CD3E CD68 CD79A CD86 CEBPA CEBPB CIDEA COL5A1 COL6A1 CPA3 CSF2 CXCL8 DGAT2 DIO2 DPP4 EBF3 ELN EPX F3 FABP1 FABP2 FABP3 FABP4 FASN FBXO31 FFAR4 FGF2 FNDC5 FOXO1 GHRL GPIHBP1 HGF HIF1A HMOX1 HSPB7 IGF1 IL10 IL12B IL13 IL15 IL18 IL1B IL4 IL6 IRF4 ITGAM ITGAX LEP LIPE LOX LPL METRNL MMP14 MMP2 MMP3 MMP9 MPO MPZL2 MRC2 NFE2L2 NPY PECAM1 PGF PNPLA2 PPARA PPARD PPARG PPARGC1A PRDM16 PRKCA RBP4 RETN SCD SERPINE1 SIGLEC8 SIRT1 SLC27A1 SPARC SREBF1 TBX1 TEK TGFB1 THBS1 THBS2 TIE1 TIMP1 TIMP2 TLR2 TLR4 TMEM26 TNF TNFRSF12A TNFRSF9 TPSAB1 UCP1 UCP2 UCP3 VEGFA VEGFC
